Source: Rummagene, which extracts columns of genes from supplementary tables. Genes are given as human symbols even where the study used another organism, and not in the table's order.

Genes (8): ACKR3 STAB1 H1-0 AIF1L DNTT TNS3 IFITM3 MX1
Column: oncotarget-06-39098.nxml--Gene
Caption: datasets, as in ours. The 11 gene signature of our mRNA scoring system included GPR5**6**  Summary of the association between 11 genes and malignancyAIF1LCXCR7DNTTGPR56*H1F0IFITM3KIAA0125*MX1STAB1TM4SF1*TNS3

Genes (12): ASXL1 KIT TET2 KRAS WT1 IDH1 IDH2 NRAS RUNX1 NPM1 CEBPA DNMT3A
Column: oncotarget-06-39098.nxml--Mutation

Paper: PMC4770759
